Paper: PMC4150246
Source: Rummagene, which extracts columns of genes from supplementary tables. Genes are given as human symbols even where the study used another organism, and not in the table's order.

Column: tp201475x1.pdf-12-Unnamed_0
Caption: Click here for additional data file
Genes (37): AADACL4, ABI3BP, ABLIM1, ACSL5, ACVRL1, ADAM10, ADARB2, AMPD3, ANK1, AOPEP, ARHGAP18, ARHGAP25, ARHGAP6, ARHGEF10, ARHGEF2, BIN3, CACNA1C, CAST, CD248, CDH6, CDK17, CELF3, CEP350, CFAP45, CHMP5, CHN2, CMA1, CNIH1, COL4A6, CSRNP3, CTNNBL1, CTTN, CYFIP2, DAAM1, DCAF11, DHDDS, LDAH

Column: tp201475x1.pdf-13-DLGAP2
Caption: Click here for additional data file
Genes (45): BICRAL, CALHM6, DNAH6, DNAH8, DOCK5, EEF1B2, EIF4E3, EMX2, EPB41L1, ERI3, EXOC2, EYS, FBXO48, FGD4, FGF1, FOXA2, FOXP1, FRMD3, FRMD4A, G3BP2, GCA, GLYCTK, GORAB, GRM2, GUCA1C, HAPLN1, HDGFL1, HECW1, HKDC1, HLX, HSD17B10, IKZF4, IL17RE, INPPL1, IPCEF1, ITGB8, KCNH5, KCNJ1, KIF6, LAMTOR5, LIMS2, LZTS2, MARK2, MGST3, NAA38

Column: tp201475x1.pdf-14-MORC1
Caption: Click here for additional data file
Genes (45): MPDU1, MRPL23, MTHFD1L, MYH4, MYOM2, NCAM1, NDUFAF2, NME1, NOL6, NUDC, ORC5, PAN2, PBLD, PBXIP1, PCIF1, PCNP, PDE1A, PDE4D, PDE4DIP, PEA15, PHF7, PHLDB1, PKM, PLA2G2C, PLCL1, PLEKHG1, PLEKHM2, PPFIA4, PPP2R2B, PRMT5, PRRC2B, PSEN1, PTCD3, PTCH1, RAB13, RABGAP1L, RAPGEF5, RBM25, RBM47, REPIN1, RFTN1, RGS7BP, RNF26, RUNX1, SARDH

Column: tp201475x1.pdf-15-SERINC1
Caption: Click here for additional data file
Genes (41): SETD5, SH2B2, SH2D4B, SLC12A6, SLC25A25, SLCO1C1, SNTB1, SPACA1, SQSTM1, SRC, ST3GAL5, ST6GAL1, STIL, STT3A, SULF1, SUN1, SUPT6H, SUV39H1, SYNE1, SYNE2, SYNPO, SYNPO2L, TACC3, THSD4, TLE1, TMCC2, TPK1, TSLP, TTC1, TXNRD2, UMODL1, UNC13C, USP34, VILL, VWF, WDFY3, XPO5, ZCWPW1, ZMAT4, ZMYND8, ZNF672

Column: tp201475x1.pdf-16-Unnamed_0
Caption: Click here for additional data file
Genes (19): ACVRL1, ADARB2, ARHGEF2, CACNA1C, CAST, CSRNP3, CTTN, DNAH8, ERI3, HECW1, INPPL1, IPCEF1, KCNH5, MORC1, PDE4DIP, PPFIA4, PRMT5, RAB13, RAPGEF5

Column: tp201475x1.pdf-17-SARDH
Caption: Click here for additional data file
Genes (7): SERINC1, SETD5, SLC25A25, SUV39H1, SYNPO2L, VILL, ZMYND8
